Paper: PMC10093039
Gene lists read by software from the paper's tables and supplementary files (Rummagene). Names were converted to human gene symbols, whatever the organism studied; row order is not kept.

Column: cancers-15-01935.nxml--Epigenetic_Reprogramming_Strategies_to_Overcome_CAR-Ts_Roadblocks
Caption: ultimately improve their efficacy (Major epigenetic regulators associated with T-cell differentiation are shown in **Table 1**)  Major epigenetic regulators associated with T-cell differentiation, exhaustion, and infiltrationPromoting stemnessTCF7TET2Il2ramiR150SUV39H1PDCD1LEF1PRDM1TBX21c-MybPTENGlut-1NF-κBARRB2Bcl-2Pim-1Il7rCD28EOMESPerforinPDL-1Runx3Overcoming exhaustionDNA methylationHPK1TOX-bound HBO1 complexPD-1TIM-3LAG-3CTLA-4Promoting infiltrationCCR2CCR5SHIP-1SOCS-1PHLPP2DUSP5DUSP6PTPN11PTPN22TNFαIDO1miR-153VEGF-ACOX-2CXCL-1Galectin-9CD73mPGES-1
Genes (27): ARRB2, BCL2, CCR2, CCR5, CD28, CTLA4, DUSP5, DUSP6, EOMES, IDO1, INPP5D, LEF1, MAP4K1, NT5E, PDCD1, PHLPP2, PRDM1, PTEN, PTGES, PTGS2, PTPN11, PTPN22, SOCS1, SUV39H1, TBX21, TCF7, TET2
